Paper: PMC8465595
Gene lists read by software from the paper's tables and supplementary files (Rummagene). Names were converted to human gene symbols, whatever the organism studied; row order is not kept.

Column: cells-10-02425.nxml--Protein_Target
Caption: inversely correlated to at least one of the miRNAs. This data is illustrated in **Table 3**  miRNA-protein interactions predicted by DIANA tools and confirmed by miRtaregts and miRwalk tools. The table also reports the inverse expression relationships between miRNAs and proteins and whether the interaction was experimentally validatedFOXJ1CXCL1CCL2CCL20ACO1C3GMPSDPYSL2DPYSL3DPYSL5WDR1BASP1CFHACO2PLCB1UBA1STXBP1STMN1SPTBN1ARF3OXCT1MDH1APPGDI1SPTAN1ANXA11ACSS2PGK2PGK1GLUD1ALDOADDAH1MAP2NRGNPRDX2SYN2HIBADHACTA1ARF1AMPHCOPS2GAPDHHSPH1HSPA4MAPTNLNNDRG2PCNPPDCD6IPPDHA1RAB3CPPP3CCSNAP25TAGLN3BACE1OATSLC23A2
Genes (57): MAPT FOXJ1 CCL2 ARF1 ALDOA HSPH1 NLN COPS2 GDI1 STMN1 SYN2 PGK2 DPYSL5 RAB3C SNAP25 ACO1 C3 NDRG2 TAGLN3 OXCT1 NRGN GAPDH DPYSL2 DPYSL3 MAP2 SPTBN1 ACSS2 DDAH1 PDHA1 ANXA11 PRDX2 PCNP ARF3 CCL20 PLCB1 PGK1 GMPS AMPH ACTA1 CFH PDCD6IP PPP3CC HIBADH CXCL1 BASP1 HSPA4 STXBP1 ACO2 WDR1 GLUD1 SPTAN1 UBA1 MDH1 APP BACE1 SLC23A2 OAT
